Paper: PMC11931822 (part 2 of 2)
Source: Rummagene, which extracts columns of genes from supplementary tables. Genes are given as human symbols even where the study used another organism, and not in the table's order.

Column: 12974_2025_3403_MOESM4_ESM.xls-Sheet0-2000-2023_QIAGEN_All_rights_reserved
Genes (1740): A1BG A2M ABCB4 ABCC9 ABL1 ACKR1 ACKR3 ACOT12 ACOX1 ACP1 ACSL1 ACSL4 ACSL5 ACTN4 ACTR2 ACVR1C ACVRL1 ADAM10 ADAM17 ADCYAP1 ADGRE2 ADGRL2 ADIPOQ ADM ADORA2A ADRA1A ADRA1B ADRA1D ADRB1 ADRB3 AGAP2 AGER AGPS AGT AHCY AHI1 AHNAK AHR AIP AK4 AKAP12 AKR1B1 AKR1B10 AKT1 AKT2 ALCAM ALDH1A2 ALDOA ALK ALKBH5 ALOX15 ALOX5 AMBN AMBRA1 ANGPT1 ANGPT2 ANGPTL2 ANGPTL7 ANK3 ANKRD1 ANLN ANPEP ANTXR2 ANXA2 ANXA5 ANXA7 AP2A2 AP3D1 APAF1 APBB1 APC APLNR APOC1 APOE APP APPL1 AR AREG ARG2 ARHGAP21 ARHGAP31 ARHGAP4 ARHGEF2 ARID1A ARID2 ARID3A ARID3B ARNT ARRB1 ARRB2 ARTN ASCL1 ASIP ATF1 ATF2 ATF4 ATG5 ATG7 ATIC ATN1 ATOH7 ATP13A2 ATP6V1C2 ATP8A2 ATXN1 AURKA AURKB AXIN1 AXIN2 AZGP1 BACH2 BAD BAG1 BAG3 BAHCC1 BAIAP2L1 BCAR1 BCL11A BCL2 BCL2A1 BCL2L1 BCL2L11 BCL6 BCOR BCS1L BDNF BECN1 BGN BHLHE40 BICC1 BID BIRC2 BIRC3 BLACAT1 BLOC1S5 BLOC1S6 BLVRA BMAL1 BMI1 BMP2 BMP4 BMP6 BMP7 BMPR2 BRAF BRCA1 BRD2 BRD4 BRMS1 BSG BTG1 BTG2 BTNL2 BTRC C1QA C1QBP C3AR1 C5 C5AR1 C7 C9 C9orf72 CACYBP CADPS CALCA CALCR CALR CAMK2G CAMK4 CAMKK2 CAMP CANX CAPN2 CASP2 CASP3 CASP4 CASR CASZ1 CAT CAV1 CAV3 CBFB CBL CBLB CBX5 CBX7 CCAR1 CCAR2 CCDC12 CCL11 CCL15 CCL2 CCL5 CCL7 CCN1 CCN2 CCN3 CCN4 CCN5 CCN6 CCND1 CCR5 CD14 CD2 CD200 CD200R1 CD24 CD247 CD27 CD274 CD28 CD36 CD38 CD4 CD40 CD40LG CD44 CD5 CD80 CDCA2 CDCP1 CDH1 CDH11 CDH13 CDH3 CDH5 CDHR1 CDK19 CDK2AP1 CDK4 CDK5 CDK6 CDK7 CDKN1A CDKN1B CDKN2A CDKN2B CDKN2C CDON CDX2 CEBPA CEBPB CEBPD CEBPE CEMIP CFLAR CGA CHADL CHAF1A CHCHD4 CHD1 CHD5 CHD8 CHEK2 CHI3L1 CHIT1 CHMP6 CHRNA3 CHUK CIC CIDEC CINP CIP2A CISH CITED2 CKS2 CLASP2 CLCA2 CLCN1 CLCN3 CLDN1 CLDN5 CLDN7 CLEC11A CLEC14A CLEC4G CLOCK CLU CNOT12 CNR1 CNTF COL18A1 COL1A1 COL1A2 COL4A1 COP1 COPS5 COPS8 CPE CREB1 CREBBP CREM CRH CRTAP CRTC1 CRTC2 CRTC3 CRYAB CSDE1 CSF1 CSF2 CSF3 CSNK1A1 CSNK2A1 CSNK2A2 CSNK2B CST3 CST5 CSTB CTBP1 CTBP2 CTH CTNNB1 CTNNBIP1 CTNND1 CTR9 CTSD CTSG CTSK CTSS CUX1 CX3CL1 CXCL1 CXCL12 CXCL2 CXCL8 CXCR1 CXCR4 CXXC4 CYBA CYBB CYP2C9 CYP2J2 CYSLTR1 DAB2 DAB2IP DACH1 DACT1 DAXX DCAF1 DCC DCLK1 DCN DCX DDB1 DDIT3 DDX17 DDX28 DEF6 DEPTOR DGCR8 DGKE DGKH DGKZ DHX9 DICER1 DIRAS2 DISC1 DKK1 DLC1 DLX1 DMD DNAH8 DNAJA3 DNAJB4 DNAJB6 DNAJC3 DNMT3A DNMT3B DOCK8 DPY30 DPYSL2 DRD2 DSCAM DSCAML1 DSG2 DTL DTNB DUSP1 DUSP4 DUX4 DYNLL1 DYRK2 DYSF E2F1 E2F2 E2F3 E2F5 EAF2 EBI3 ECSIT ECT2 EDN1 EEF2K EFEMP1 EFNA1 EFNA2 EFNA3 EFNA4 EFNA5 EFNB1 EGF EGFL7 EGFR EGLN1 EGLN2 EGLN3 EGR1 EGR2 EGR3 EHD1 EHD2 EHF EHMT1 EHMT2 EID2 EIF2AK2 EIF2AK3 EIF2AK4 EIF2B1 EIF2B5 EIF2S1 EIF3E EIF3I EIF4A3 EIF4E EIF4EBP1 EIF4G2 ELAVL1 ELF3 ELF4 ELK1 ELOVL5 ELP1 EMX2 ENG ENHO EOMES EP300 EPAS1 EPHA2 EPHA8 EPHB4 EPHX2 EPO ERBB2 ERBB3 ERBB4 ERBIN ERG ERP29 ERRFI1 ESR1 ESR2 ESRP1 ESRRA ETS1 ETS2 ETV1 ETV4 ETV5 ETV7 EWSR1 EXOC3L1 EXOC7 EZH2 EZR F10 F2 F2R F2RL1 F3 F7 FABP3 FADD FAM120B FAM3B FANCC FANCD2 FAS FASLG FASN FAT1 FBXO31 FBXO32 FBXO42 FBXW7 FCGR1A FCHSD2 FEV FFAR1 FFAR3 FGD3 FGF1 FGF10 FGF18 FGF19 FGF2 FGF21 FGF4 FGF7 FGF8 FGFR1 FGFR2 FGFR3 FGFR4 FHL2 FKBP10 FKBP5 FLCN FLOT1 FLT1 FLT3LG FN1 FOS FOSB FOSL1 FOXA1 FOXA2 FOXC1 FOXC2 FOXF1 FOXF2 FOXG1 FOXL2 FOXM1 FOXO1 FOXO3 FOXO4 FOXP1 FOXP3 FOXP4 FRK FRMD6 FRS2 FRS3 FTO FURIN FZD4 FZD7 FZD8 FZR1 GADD45A GADD45B GAPDH GAS2L3 GAS6 GATA1 GATA3 GATA4 GBX2 GCDH GCG GDF11 GDF15 GDF2 GFAP GFI1 GH1 GHR GHSR GIP GIT1 GJA1 GJA8 GLB1 GLI1 GLI2 GLI3 GLIPR2 GLIS3 GLRX GLS GLUL GMNN GNA12 GNA14 GNA15 GNAQ GNAS GNB1 GNB2 GNE GNG2 GNL1 GNL3 GNRH1 GPBAR1 GPD1 GPI GPR15LG GPR174 GPR183 GPR4 GPRC5A GPS1 GPS2 GPX8 GRHL2 GRIN1 GRIN3A GRN GSE1 GSK3B GSTO1 GTF2I H2AX HAND2 HAS1 HAS2 HAS3 HAVCR1 HAVCR2 HBB HBEGF HCAR1 HDAC1 HDAC2 HDAC3 HDAC4 HDAC5 HDAC6 HDAC7 HDAC8 HEMK2 HES1 HEXIM1 HEY1 HGF HIC1 HIF1A HIPK2 HIVEP1 HJURP HK2 HLX HMG20A HMGA1 HMGA2 HMGB1 HMGXB4 HMOX1 HNF1B HNF4A HNF4G HNRNPA2B1 HNRNPR HNRNPU HOXA1 HOXA3 HOXA7 HOXA9 HOXB13 HOXB4 HOXB9 HOXC6 HOXC8 HOXD10 HOXD13 HPSE HRAS HSD11B1 HSF1 HSF4 HSP90AA1 HSPA5 HSPA9 HSPB2 HSPB3 HSPB6 HSPB8 HSPD1 HTR1E HTR4 HTT HUWE1 HYAL1 ICMT ICOS ID1 ID2 ID3 IDH1 IDH2 IFI16 IFNA2 IFNB1 IFNG IGF1 IGF1R IGF2 IGF2BP2 IGF2BP3 IGFBP2 IGFBP3 IGFBP5 IGK IGL IGSF11 IKBKB IKBKG IKZF1 IKZF3 IL10 IL11 IL11RA IL12B IL13 IL15 IL17A IL18 IL1A IL1B IL1RN IL2 IL21 IL24 IL27 IL3 IL32 IL33 IL37 IL4 IL5 IL6 IL6R IL6ST IL7 IL9 ILF3 ILK ILKAP IMMP2L IMMT ING1 INHA INHBA INS INSIG1 INSR IPO9 IQGAP2 IRAK1 IRF2 IRF2BP1 IRF3 IRF4 IRF6 IRF8 IRGM IRS1 IRS2 ISLR ITCH ITGA3 ITGA4 ITGA5 ITGA6 ITGA9 ITGAV ITGB1 ITGB3 ITGB8 ITGBL1 JAG1 JAK1 JAK2 JAM3 JARID2 JUN JUNB JUND JUP KAT2A KAT5 KCNJ2 KCNK2 KCNN4 KCTD9 KDM1A KDM3A KDM3B KDM4A KDM4B KDM4C KDM4D KDM5B KDM7A KEAP1 KHDRBS1 KIF18B KIF23 KIT KITLG KL KLF1 KLF10 KLF11 KLF17 KLF2 KLF3 KLF4 KLF5 KLF6 KLF7 KLF9 KLK10 KLKB1 KMT2A KPNA2 KRAS KRIT1 KRT19 LACTB LAMA2 LAMA4 LAMC1 LCK LCN2 LDB1 LDB2 LEF1 LEP LEPR LETMD1 LGALS1 LGALS3 LGR4 LHX1 LIF LILRB1 LIMA1 LIMS1 LIMS2 LIN28B LIPE LIPG LLGL2 LMNA LMNB1 LMO2 LNX2 LPA LPAR3 LPIN1 LPL LRIG1 LRIG2 LRP6 LRPAP1 LRRFIP2 LTA LTBP1 LTBR LYL1 LYN MACROH2A1 MAD1L1 MAFA MAFB MAGED1 MAML1 MAOA MAP1S MAP2K1 MAP2K2 MAP2K3 MAP2K4 MAP2K5 MAP2K6 MAP2K7 MAP3K1 MAP3K12 MAP3K14 MAP3K7 MAP3K8 MAP4K1 MAPK1 MAPK10 MAPK12 MAPK13 MAPK14 MAPK3 MAPK6 MAPK7 MAPK8 MAPK8IP1 MAPK9 MAPKAP1 MAPKAPK2 MAPT MASTL MAX MB MBD2 MBD3 MBNL1 MCM10 MDK MDM2 MECOM MECP2 MED1 MED12 MED13 MED15 MEF2A MEF2C MEF2D MEIS2 MEMO1 MEN1 MEOX2 MESP1 MESP2 MET METTL1 METTL14 METTL3 MEX3A MFAP4 MFN2 MICU1 MIF MITF MKNK1 MMP1 MMP12 MMP14 MMP2 MMP9 MNT MPZ MRAS MRTFA MRTFB MS4A2 MSI2 MST1 MST1R MSTN MSX1 MSX2 MTA1 MTDH MTM1 MTO1 MTOR MTSS1 MUC1 MUC3A MUC4 MUCL1 MVP MYB MYBL2 MYC MYCN MYD88 MYF6 MYH9 MYO6 MYOC MYOCD MYOD1 MYRF MYZAP NAB2 NAE1 NANOG NASP NCF1 NCK2 NCOA1 NCOA3 NCOA4 NCOR1 NCOR2 NDRG1 NDRG2 NDRG3 NDUFA13 NEDD9 NEIL2 NEK2 NEU2 NEU3 NEUROD1 NEUROG1 NEUROG2 NEUROG3 NF1 NF2 NFAT5 NFATC1 NFATC2 NFE2L2 NFIB NFIC NFKB1 NFKB2 NFKBIA NFKBIB NFKBIE NFX1 NFYA NFYB NGEF NGF NGFR NGLY1 NKX2-1 NKX2-3 NLRP12 NLRP2 NOD1 NOD2 NONO NOP2 NOS2 NOS3 NOSTRIN NOTCH1 NOTCH2 NOTCH3 NOX1 NOX4 NPC1 NPHS1 NPM1 NQO1 NQO2 NR3C1 NR3C2 NR4A1 NR4A3 NR5A2 NR6A1 NRAS NRF1 NRG1 NRG2 NRP1 NRP2 NSD3 NSUN6 NTRK2 NTRK3 NTSR2 NUMB NUP98 NUPR1 OBSCN OGA OGG1 OGT OLA1 OMA1 OPRM1 ORM1 OSCAR OSM OSMR OSTM1 OTUB2 OTUD3 OVOL2 P2RX4 P2RY13 P2RY14 P2RY2 P4HTM PACS1 PADI4 PAK1 PAK2 PAK4 PALMD PARK7 PARM1 PARP1 PARP14 PAX3 PAX5 PAX7 PAX8 PAXIP1 PBLD PCDH11Y PCGF2 PDCD10 PDCD4 PDCD5 PDCD6IP PDE10A PDE3A PDE3B PDE5A PDGFB PDK1 PDK4 PDLIM1 PDLIM2 PDPK1 PDX1 PDZK1 PEBP4 PECAM1 PELP1 PER1 PF4 PFKFB3 PGAM2 PGF PGK1 PGR PHB1 PHB2 PHF21A PHIP PIAS3 PIAS4 PIERCE1 PIK3CA PIK3R1 PIK3R2 PIM1 PIM3 PITX2 PIWIL2 PIWIL4 PKD1 PKHD1 PKNOX1 PLA2G4A PLA2G6 PLAG1 PLAU PLAUR PLCG1 PLD1 PLD2 PLG PLK1 PLK3 PLSCR1 PML PNO1 PNPLA2 POGLUT2 POLDIP2 POLE2 POLR2M POMC PORCN POU2AF1 POU2F1 POU2F2 POU5F1 PPARA PPARD PPARG PPARGC1A PPID PPIF PPM1B PPM1D PPP1R13L PPP1R14B PPP1R15B PPP1R18 PPP1R1B PPP2CA PPP2R5B PPP2R5C PPP3CA PPP5C PPRC1 PRDM1 PRDM16 PRDM4 PRDM5 PRDM8 PRDX2 PREX1 PRKAA1 PRKAA2 PRKACA PRKAG3 PRKAR1A PRKAR2A PRKCA PRKCB PRKCD PRKCE PRKCQ PRKD3 PRKDC PRKG1 PRKN PRL PRMT1 PRMT2 PRMT5 PRNP PROC PROCR PRODH PROK2 PROKR1 PRR11 PRSS8 PRTN3 PSEN1 PSEN2 PSMB11 PSMD10 PSMD14 PSMG1 PTAFR PTBP3 PTEN PTGER3 PTGER4 PTGS1 PTGS2 PTH PTH1R PTHLH PTK2 PTK2B PTN PTP4A1 PTP4A2 PTP4A3 PTPN11 PTPN2 PTPN23 PTPN3 PTPN6 PTPRC PTPRR PTTG1 PTX3 PUM1 PXDN PYCR1 QKI RAB27A RAB4A RABL6 RAC1 RAC2 RAC3 RAD21 RAD21L1 RAD9A RADIL RAF1 RALA RANBP1 RANBP9 RAP1A RAPGEF1 RAPGEF3 RAPGEF4 RARA RARB RARG RARRES2 RASAL2 RASSF1 RASSF3 RASSF7 RB1 RB1CC1 RBBP8 RBCK1 RBL1 RBL2 RBM20 RBMS3 RBPJ RC3H1 RCE1 RDH16 RECK REL RELA REST RET RETN RETNLB RGS2 RGS4 RHOA RHOB RHOBTB2 RHOJ RIGI RIPK1 RIPK2 RLIM RLN1 RNASEH2A RNASEH2B RNASEL RND3 RNF111 RNF138 RNF17 RNF187 RNF2 RNF20 RNF31 RNF34 RNF5 RNH1 ROCK1 ROCK2 ROR1 ROR2 RORA RPL22 RPL5 RPS11 RPS12 RPS18 RPS6 RPS6KA5 RPS6KB1 RPSA RPTOR RRAD RRAS2 RRM2 RRP15 RRP1B RSF1 RSU1 RUNX1 RUNX2 RUNX3 RXFP2 RXRA RXRB S100A1 S100A4 S100A8 S100A9 S100B S1PR1 S1PR2 S1PR3 SAFB SALL4 SAMSN1 SASH1 SATB1 SAV1 SBDS SCARB1 SCD SCUBE3 SDCBP SELP SEMA3D SEMA6A SEPTIN9 SERPINA3 SERPINA4 SERPINA6 SERPIND1 SERPINE1 SERPINF1 SERPINH1 SESN2 SETBP1 SETD2 SF3B4 SFN SFRP1 SFRP4 SFRP5 SFTPA1 SFTPA2 SGK1 SGPL1 SH3KBP1 SHC1 SHH SIAH1 SIAH2 SIN3A SIRT1 SIRT6 SIX1 SIX2 SKIC2 SKIL SKP2 SLC12A6 SLC15A4 SLC16A2 SLC1A5 SLC22A5 SLC25A13 SLC30A5 SLC30A7 SLC52A1 SLC7A5 SLC8A1 SLC9A1 SLIT2 SLU7 SMAD1 SMAD2 SMAD3 SMAD4 SMAD5 SMAD7 SMARCA2 SMARCA4 SMARCA5 SMARCB1 SMARCC1 SMC1B SMC3 SMO SMPD3 SMURF2 SMYD3 SNAI1 SNAI2 SNCA SND1 SNIP1 SNRK SNW1 SOAT1 SOCS1 SOCS3 SOCS6 SOD1 SORL1 SOX1 SOX10 SOX11 SOX18 SOX2 SOX3 SOX4 SOX6 SOX9 SP1 SP100 SP110 SP2 SP3 SP4 SPARC SPDEF SPHK1 SPI1 SPINT1 SPINT2 SPON2 SPP1 SPRY2 SPZ1 SQSTM1 SRA1 SRC SREBF1 SREBF2 SRF SRGAP1 SRPK1 SRPK2 SRSF3 SRSF6 SS18 SSTR2 ST6GAL1 ST6GALNAC1 ST8SIA1 STAG3 STAT1 STAT2 STAT3 STAT4 STAT5A STAT5B STAT6 STAU1 STEAP2 STEAP3 STEAP4 STIM1 STING1 STK11 STK16 STK17B STK26 STK3 STK39 STK4 STUB1 STX18 STX2 SULF1 SULF2 SUMO3 SUPT16H SUPT20H SUZ12 SYCP3 SYK SYNCRIP SYVN1 TAB1 TAC1 TAF4 TAFAZZIN TAL1 TBC1D10A TBK1 TBX1 TBX2 TBX5 TCF20 TCF3 TCF4 TCF7 TCF7L2 TCOF1 TEAD1 TEAD2 TEAD3 TEAD4 TERT TET2 TET3 TEX10 TF TFAP2A TFAP2C TFAP4 TFDP1 TFE3 TFEB TFF2 TFF3 TFPI TFPI2 TFRC TGFA TGFB1 TGFB2 TGFB3 TGFBR1 TGFBR2 TGFBR3 TGM2 TGS1 THBS1 THBS4 THPO THRA THRAP3 THRB TIA1 TICAM1 TIFA TIMP1 TIMP3 TIMP4 TINCR TJP1 TJP2 TLR2 TLR3 TLR4 TLR7 TLR9 TMEM208 TMEM79 TMPRSS6 TMSB4X TNC TNF TNFAIP3 TNFAIP8 TNFRSF11A TNFRSF17 TNFRSF18 TNFRSF1A TNFRSF8 TNFRSF9 TNFSF10 TNFSF11 TNFSF12 TNFSF13 TNFSF13B TNFSF14 TNRC6A TOLLIP TOP1 TOR1A TOX TP53 TP53INP1 TP63 TP73 TRA2B TRADD TRAF2 TRAF3 TRAF6 TREM1 TREX1 TRG TRH TRIB3 TRIM28 TRIM29 TRIM33 TRIM37 TRIM65 TRIM72 TRPA1 TRPC1 TRPC3 TRPM2 TRPM7 TRPS1 TRPV4 TSC1 TSC2 TSC22D3 TSHR TSN TSPO TUBB4A TUBG1 TUG1 TWIST1 TWIST2 TXN TXNIP TYROBP U2AF2 UBE2D3 UBE3A UCHL1 UCN2 UCP1 UGCG UGDH UHRF1 UPF1 USF1 USP13 USP18 USP2 USP28 USP29 USP36 UTP18 UTRN VANGL2 VASN VASP VAV3 VCAM1 VCAN VCP VDR VEGFA VEGFB VEGFC VEGFD VGLL3 VGLL4 VHL VIM VIP VPS37A VTN WBP2 WDTC1 WNK1 WNT1 WNT3A WNT4 WNT5A WNT5B WRN WT1 WWC1 WWTR1 XDH XIAP XPO1 XRCC5 YAP1 YBX1 YTHDF1 YTHDF2 YTHDF3 YWHAE YWHAZ YY1 ZAP70 ZBED6 ZBTB10 ZBTB16 ZBTB18 ZBTB7A ZC3H12A ZDHHC2 ZEB1 ZEB2 ZFP36 ZFP42 ZFYVE16 ZFYVE9 ZGPAT ZMIZ2 ZMYND8 ZNF148 ZNF217 ZNF382 ZNF451 ZNF503 ZNF507 ZNF521 ZNF536 ZNF652 ZNF768
